Gene lists read by software from the paper's tables and supplementary files (Rummagene). Names were converted to human gene symbols, whatever the organism studied; row order is not kept.

Genes (48): ACTBL2 ALDH1L1 ANKRD33B ASPM BIRC6 CALM2 CD46 CEP290 DCPH1 EDF1 EFR3B EIF2AK1 EVPL FZD7 GSK3A GSK3B HYCC1 IFRD1 IGL JAKMIP2 LBH LRRC41 LRRC7 MLXIP NEB NFATC4 PCLO PHKB PI4KA PPFIBP1 PPP3CC PPP3R1 RCAN1 RCAN3 SNRPD1 SNRPD2 SPATA33 SPATS2L STARD9 TIE1 TMEM86A TP53I3 TTC23 TTC7B USH1G UTRN ZNF106 ZNF570
Column: 41467_2021_26326_MOESM4_ESM.xlsx-All_FDR_0_01-Unnamed_2
Caption: Previous studies report that, unlike canonical CN isoforms, CNAβ**1**  Supplementary Data 1

Paper: PMC8523714
